Paper: PMC12048643 (part 14 of 15)
Gene lists read by software from the paper's tables and supplementary files (Rummagene). Names were converted to human gene symbols, whatever the organism studied; row order is not kept.

Column: 44318_2025_409_MOESM3_ESM.xlsx-regulonTargets-TBP
Genes (24): AKAP13 CBX8 DAGLA DCAF12 ETV3 FGD3 JOSD1 KIAA2012 KLHL3 MADD MED27 NAA40 NPAS4 POLR2A RIC8B SGIP1 SHC2 SMG6 SMIM3 STAT3 TRIM55 TTC14 ZMIZ2 ZNF584

Column: 44318_2025_409_MOESM3_ESM.xlsx-regulonTargets-TBR1
Genes (41): ABCA3 ALX1 APCDD1L CCSER1 CDH18 COL28A1 DACH1 DCC DCDC1 DMRTA2 EBF2 EPHA3 FILIP1L FUT9 GRIK2 GRIK3 HOXD13 IKZF2 LHX9 LRP1B LRRC7 LUZP2 MAP2 NEFM NRXN3 NTNG2 PCDH10 PCDH9 PCDHGA2 PI15 PNOC PPP2R2B RASGRP1 SAMD3 SCD5 SOX2 TBR1 TNFRSF11A TRHDE UNCX ZFHX4

Column: 44318_2025_409_MOESM3_ESM.xlsx-regulonTargets-TBX1
Genes (31): ABCA5 ADGRL2 ALCAM ARB2A ASAP2 BMPR1B DCAF4L2 EBF2 EBF3 FLRT2 GAS1 GREM1 GRM3 IP6K3 IRX1 LGR4 MAFB MEIS1 MXRA8 MYLK NELL2 NEO1 PLAC1 PRDM1 SFRP1 SULF1 TBX1 TLX1 TMEM72 TTC39C ZNF333

Column: 44318_2025_409_MOESM3_ESM.xlsx-regulonTargets-TBX4
Genes (32): AK5 CYB5A CYP26B1 EBF3 EMILIN3 ENC1 ESRRB FURIN GALNT6 GAN GRIN2D HEATR5A ISM1 ITGA11 KANK1 LIPG LMO2 NAALADL1 NKX2-8 NTS PAX2 PID1 PITX1 PITX2 RSPO4 SNAI1 TBX4 THY1 TLE2 TNFAIP3 TPPP WNT5B

Column: 44318_2025_409_MOESM3_ESM.xlsx-regulonTargets-TBX5
Genes (99): ABCB11 ABTB2 ADAMTS6 ADAMTSL4 ADCY5 ADCY6 ADGRB2 ANGPT1 AQP1 ARHGEF28 ARHGEF9 ASIC4 ATP1B1 ATP2A2 BTG1 CACNA1D CCDC80 COL14A1 CPNE5 CRIP1 CSRP2 DACH2 DENND5B DNAJC5G DPYSL3 DYRK2 ELAPOR2 EMP2 ERC2 FBXO32 FHL2 FXYD6 HCN1 HCN4 HEG1 HRH2 HTR4 INPP4B IRS1 IRX4 KCNA5 KCNH2 KCNH7 KEL KIF26B LRRC32 MICAL2 MITF MLLT3 MMP15 MYL4 MYZAP NAV1 NEBL NEURL1B NFKBIZ NPY1R NR2F1 PDE4D PDZRN3 PLAC1 PLCL2 PLN PLXNA4 POPDC1 PPP1R12B PPP1R14C PPP1R1A PRDM6 PRICKLE1 PRKAG2 PTPRK QRFPR RABGAP1L RASSF5 RBMS3 RCAN2 RELN S1PR1 SERPINF1 SLC22A17 SLC30A3 SLC8A1 SLCO3A1 SLITRK6 SMTNL2 SPEG SSBP2 TBX18 TBX2 TBX5 THSD7A TMEM163 TNC TPM1 WIPF3 ZBTB20 ZFPM2 ZNF503

Column: 44318_2025_409_MOESM3_ESM.xlsx-regulonTargets-TBX6
Genes (70): ABHD6 ADCYAP1R1 ADGRG2 AP3B2 APLNR ATP12A CACHD1 CACNG7 CAMK2N2 CNKSR3 CNTFR COL13A1 CPT1A CRLF1 DCLK1 DIO3 DLGAP3 DLL1 DOC2B FOXC1 FOXH1 FRMPD1 GBX2 GJA1 GRID2 GRM4 GTSF1 HES7 HMGB3 ICAM5 IFFO2 KCNA3 KCNK13 KCNV1 LCK LRRC55 MAP4K1 MESP2 MGAT5B MYCN NLRC5 OC90 OGDHL PAX2 PCDH19 PDE1C PHLDA2 POU2F3 PPP1R17 PRIMA1 PRRG2 RET RSPO3 RTN4RL2 RUNX3 SLC14A2 SPMIP8 ST8SIA6 STYK1 TBX6 TGFA TNFRSF8 TOX2 WNT3A WNT5A WNT8A ZDHHC22 ZIC3 ZIC5 ZSCAN10

Column: 44318_2025_409_MOESM3_ESM.xlsx-regulonTargets-TCF12
Genes (26): A4GNT ABCA9 ANKRD31 AXDND1 BBS12 BIVM C2CD4D CACNB4 CIMIP2B FLT3 FOXN3 GNRH2 INSM1 KCND2 KCTD16 MORN3 NIPAL4 PARP8 RASSF2 RGS12 SCN11A SLC13A2 STRC TCF12 UPK2 ZNF829

Column: 44318_2025_409_MOESM3_ESM.xlsx-regulonTargets-TCF21
Genes (64): ACSM3 ADAMTSL3 ADGRA2 ADGRG1 AGAP2 ALX3 APLP1 ARSJ ASCL1 C3orf70 CD3D CDH10 CITED1 COL1A1 COL6A2 COL6A3 COL8A1 CPED1 CPNE7 CRHR2 CSDC2 CYP26B1 DAAM2 FAM13C FBN1 FRMPD1 GEM GPRIN3 HRK JPH4 KCNJ6 KIRREL2 KLHDC8A LY6G5C MFSD6 MICAL2 MMP23B MOG NFIA NPAS4 PCDH18 PHF24 PRRT1 RGS1 SCN3B SEC14L6 SH3TC2 SLC26A4 SLC6A12 SOX8 SPON1 STMN4 SYT11 TBX18 TCF21 TMCC3 TMEM178A TNS1 TTYH1 UBA7 XAF1 ZDHHC14 ZNF385B ZPBP

Column: 44318_2025_409_MOESM3_ESM.xlsx-regulonTargets-TCF3
Genes (41): ADAMTSL2 ANKRD42 ATP12A CD6 CDK19 CIPC CNIH2 CRYBB1 DTX4 EIF4E3 EVX1 FYTTD1 GADD45G GPR173 GRAMD4 GRAP2 GRHL3 GRP HID1 HOXA9 HOXB6 ISM1 KCNA4 L1TD1 MUC6 NPAS1 OSBPL8 PCSK6 PMFBP1 PRL RYR1 SNPH SOX17 SST TCF3 TNFSF9 UQCC4 WDR47 XKR7 ZDBF2 ZNF143

Column: 44318_2025_409_MOESM3_ESM.xlsx-regulonTargets-TCF4
Genes (53): ANXA6 APLNR BCL11A BMP4 CBLN1 CDC42EP4 CDH11 CEP164 CEP85L CNKSR3 FLCN FOXF1 FUT8 HAND1 HECW2 HEY2 HOXA1 HUNK IGSF3 IKZF1 ITM2C KAZN KCNK5 LIN28B LYG1 MARCKS MDGA1 MESP1 MPZL1 NHSL3 NR1D1 NRG2 NRP1 PELI2 PKNOX2 PLD2 PLXNA2 PPFIBP1 PTK7 S100A11 SCN5A SEMA6D SRGAP3 STIM1 TBL1X TBX3 TCF4 TEAD1 TLE4 TNPO1 TRABD WNT5A WWTR1

Column: 44318_2025_409_MOESM3_ESM.xlsx-regulonTargets-TCF7
Genes (37): ABHD12B ARHGAP20 B3GAT1 CCDC116 CDK5R2 CNGA4 CRLF1 CRMP1 CRYBB1 CXCR5 DCLK1 DNAJA4 EPB41L4B ERICH3 FMN1 GABRQ GRID2 HRH1 LYPD1 MAST1 MSGN1 NALF2 NANOS1 NOTUM NRCAM ONECUT2 PHLDA2 PVALB ROM1 S1PR5 SEMA3B SIX2 SLC26A9 SPIN3 TCF7 TEC ZIC5

Column: 44318_2025_409_MOESM3_ESM.xlsx-regulonTargets-TCF7L2
Genes (32): BMPR1B CAPSL CHRM3 DLG2 DMBX1 EFCAB6 EYA1 FMO5 FOXP2 GRAMD1B KCNA4 KIF19 LMX1A MAB21L3 MCTP1 OLFML2B OTX1 PCDH15 PDGFC PDGFD PKDCC PLXNC1 RBBP8NL RNF144B SEC14L6 SLC16A11 ST6GAL2 SYK TCF7L2 TLL1 TMEM178B ZBTB7B

Column: 44318_2025_409_MOESM3_ESM.xlsx-regulonTargets-TCFL5
Genes (15): ATOH8 B3GAT1 DPYSL4 GRID2IP GRIN2A KAT2A KCNF1 LRRC37B LRRC9 MMP24 NFKB2 RAB40B RASGEF1A TCFL5 TRIM68

Column: 44318_2025_409_MOESM3_ESM.xlsx-regulonTargets-TEAD2
Genes (786): ABCA1 ABCB7 ABI1 ACIN1 ACOT8 ACTB ACTG1 ACTR2 ACTR6 ACVR2A ACVR2B ADAM17 ADAMTS7 ADGRB2 AFF1 AGO1 AGPAT1 ALDH16A1 ALKBH3 ALX4 AMOT ANKHD1 ANKRD11 ANKRD54 ANKRD6 AP1S2 AP2A1 AP2M1 AP3S2 APBA2 APPL2 ARB2A ARF3 ARHGAP12 ARHGAP4 ARHGEF2 ARHGEF7 ARID2 ARID3B ARID4A ARL5B ARL6 ARNT ARPC4 ATAT1 ATF7IP ATP6V1D ATP6V1F ATXN1L ATXN2 ATXN7L1 AUTS2 AVEN BACC1 BAG6 BANP BBIP1 BBLN BBX BCAP31 BCDIN3D BCL2L11 BCOR BCR BIN3 BIRC2 BLZF1 BMPR1A BORCS8 BPTF BRD3 BRF1 BRSK1 C14orf119 C19orf25 C20orf96 C2orf68 C3orf38 CAMK2G CAPZA1 CARHSP1 CASD1 CBLB CBX5 CCAR2 CCDC174 CCDC9 CCNDBP1 CCNG1 CCNI CCNJL CCNT1 CCP110 CCSER2 CD276 CD2BP2 CDC34 CDK11B CDK17 CDR2L CDX2 CELF1 CENPO CEP170 CEP95 CFL1 CHCHD5 CHD4 CHD7 CHIC2 CHMP4B CIB2 CIC CLASP1 CLEC11A CLHC1 CLIC4 CNN2 CNOT2 CNTFR COA5 COMMD5 COQ6 CORO1B CORO7 COX17 COX4I1 CPSF3 CRMP1 CSNK1G1 CSNK1G2 CSNK1G3 CTBP2 CTDSP2 CTNNA1 CTNNB1 CTNND1 CTPS2 CTTNBP2NL CTXN1 CUL4B CXXC5 CYB561A3 CYTH2 DAPK1 DBN1 DCAF7 DCHS1 DCTN5 DCUN1D4 DDOST DDX19B DDX39B DDX5 DHX38 DHX8 DIDO1 DISP1 DLGAP4 DLST DMAP1 DMTF1 DNAJC7 DNMT3A DPP8 DPY19L3 DTX3 DVL3 DYNC1I2 DYNLRB1 DYRK1A DYSF DZIP3 EDC4 EDRF1 EFCAB7 EFL1 EFNA4 EFR3B EFS EHD1 EIF3G EIF3L EIF4E2 EIF4G3 ELMO2 ELMOD2 ENAH ENGASE EPB41 EPHB2 ERBIN ERCC3 ERCC5 ERCC6 ERN1 ETV3 EVI5 EXOC1 EXOC3 EXOC5 EYA3 FADS2 FAM120B FAM222B FAM32A FAM53B FANCM FARP1 FBLIM1 FBXO28 FBXO46 FHL3 FIBP FKBP3 FKBP5 FLCN FLI1 FLNA FMR1 FNBP1L FOXH1 FOXN3 FOXO3 FOXP4 FRA10AC1 FRMD6 FRRS1 FUT8 G6PD GATAD1 GATAD2B GATB GDI2 GEMIN8 GLIS2 GLYCTK GMPR2 GNAI2 GNAQ GON4L GPANK1 GPATCH2 GPATCH2L GPR161 GPSM3 GREB1 GRK2 GSK3B GTF2F1 GTF2I GTF3C1 H1-10 H3-3A HARS2 HCCS HDAC2 HDAC7 HECW2 HIF1AN HK2 HMG20A HMG20B HNRNPA0 HNRNPLL HNRNPU HOMER3 HOXB9 HSBP1 HSPA4 HSPBP1 HYCC1 IDH3B IFT46 IGBP1 IGF2BP1 IGF2BP3 IGLON5 ING4 INO80B INO80D INPPL1 INTS1 ISL1 ISY1 JAG2 JUP KANSL1 KAT7 KATNA1 KATNAL1 KATNIP KBTBD4 KCTD10 KCTD15 KDM2A KDM2B KDM4A KDM5B KDM5C KDM6A KDM6B KDM7A KHDRBS1 KIAA0232 KLF11 KLF3 KLHL18 KLHL4 KLHL5 KMT5B KRIT1 LDB1 LEMD3 LIMD2 LIMK1 LIN28A LIPT1 LMAN2 LNPEP LPAR4 LRFN3 LRIF1 LRRC49 LRRC8A LSM5 LTBP4 LZIC LZTFL1 LZTS2 MACROH2A2 MAGED2 MAML3 MAP2K6 MAP4K2 MAP4K4 MAP7D1 MAPK10 MAPK7 MARCKS MARCKSL1 MB21D2 MBD1 MBNL3 MBTD1 MCRS1 MDM4 MED12 MED25 MEIS3 METTL21A METTL23 METTL2A METTL3 METTL6 MEX3A MEX3C MFN1 MGRN1 MID1 MIDN MIER1 MINK1 MKNK2 MOCS3 MSI2 MTA2 MTCL2 MTERF1 MTF2 MTIF3 MTMR2 MUTYH MYL6B MYO10 NAA35 NAPEPLD NBPF11 NBPF20 NCAM1 NCK2 NCKAP5L NCOA3 NDOR1 NECAP2 NEIL2 NELFE NF1 NFATC3 NFKB2 NFKBID NFYA NHS NIPBL NKIRAS2 NLGN4X NME7 NOL4L NOSIP NOVA2 NPHP4 NPLOC4 NR2F6 NR6A1 NRDC NREP NRG2 NRIP1 NSA2 NSUN6 NUDT3 NUMA1 NXT2 OARD1 OGFOD2 OGG1 ORC4 OTUD7B PAIP2 PARG PATL1 PBX2 PCGF1 PCGF2 PCGF3 PCYT1B PDE7A PDE9A PDZD11 PELI1 PET100 PEX2 PGBD5 PHF11 PHF14 PHF2 PHF23 PHF6 PIH1D1 PIK3C2A PIK3C3 PIK3R2 PIK3R3 PILRB PKN1 PLCG1 PLEKHA6 PLEKHO1 PLEKHO2 PLSCR3 PLXNB1 PMPCB PNISR POLL POLR2A PPIL2 PPME1 PPP1R10 PPP1R11 PPP1R9A PPP2R5B PRDM10 PRDX2 PRKAB1 PRKAR1A PRKCSH PRPF3 PRPF6 PRR3 PRRX2 PRTG PRX PSME3IP1 PTMS PTOV1 PTPRG PTRHD1 PURB PYM1 QSER1 RAB11B RAB13 RABGEF1 RACK1 RALGDS RAP2A RAP2B RAP2C RAPGEF6 RARA RB1CC1 RBBP7 RBM15B RBM39 RCAN3 REST RFX3 RFX5 RFX7 RFXANK RGL2 RGP1 RGS17 RHOBTB1 RIPK1 RNF122 RNF144A RNF20 RNF214 RNF220 RNF4 RNF44 RNFT2 ROMO1 RRAS RREB1 RUBCN RXRA SACK1H SALL2 SATB1 SBK1 SCAF11 SCN4A SCNM1 SCYL2 SDF2 SEC11A SEC24C SEL1L3 SEMA3F SEMA5A SEMA6C SENP1 SENP7 SERTAD2 SETD5 SF1 SF3B6 SH2B2 SH3BP2 SH3BP5L SHB SHE SHF SIN3A SIRT6 SIX5 SKIC2 SLC12A6 SLC25A14 SLC25A44 SLC25A46 SLC26A2 SLC35A2 SLC35B2 SLC38A2 SLC39A9 SLC9A8 SLU7 SLX4 SMAD1 SMAD4 SMAD5 SMAP2 SMARCA4 SMG7 SMUG1 SNN SNRPB2 SNRPE SNX1 SNX33 SOCS6 SOX13 SOX4 SOX5 SPATA13 SPATS2 SRSF5 SS18 SSR2 ST6GAL1 ST8SIA2 STARD3NL STAT5B STIM1 STK16 STK3 STK36 STK38L STK4 STMN1 STX4 SUDS3 SUPT4H1 SYF2 SYMPK SYNDIG1 SZT2 TAB3 TAF1 TAF11 TAF1C TAF7 TAOK1 TBC1D16 TCF12 TCP11 TEAD2 TEFM TENM4 TES TET1 TFB1M TFCP2 TFDP2 TFG TGIF2 THAP10 THOC5 TIA1 TIAM1 TIAM2 TINF2 TIPARP TJAP1 TMCC1 TMEM132A TMEM138 TMEM167A TMEM242 TMEM50B TMSB10 TMUB2 TNFAIP1 TNKS TNPO3 TNRC6A TOP2B TOPORS TP53 TP53I11 TPRKB TRAF5 TRIB2 TRIM36 TRIM41 TRIM44 TRIO TRIP12 TSC2 TSC22D4 TSG101 TSSC4 TTC23 TTF1 TTPAL TTYH3 TUBA1A TUBGCP4 TUBGCP6 TUFM TXN2 TXNIP UBA52 UBA6 UBE2E1 UBE2I UBE2R2 UBL5 UBL7 UBOX5 UFC1 ULK1 ULK4 UNC45A URM1 USF1 USP24 USP6NL USP8 USP9X USPL1 VANGL2 VASP VDAC3 VEZF1 VGLL4 VMA12 VMP1 VPS13B VPS16 VPS25 VPS37B VPS4B VPS52 VPS53 VTA1 WDR24 WDR35 WDR37 WDR83 WDR83OS WFS1 WWP2 XAB2 XRN2 YBEY YWHAZ ZBED8L ZBTB1 ZBTB12 ZBTB17 ZBTB3 ZBTB44 ZBTB45 ZBTB5 ZC4H2 ZEB2 ZFC3H1 ZFHX2 ZFTA ZFYVE9 ZHX2 ZKSCAN1 ZKSCAN4 ZKSCAN5 ZMYM2 ZNF12 ZNF134 ZNF155 ZNF165 ZNF175 ZNF184 ZNF197 ZNF200 ZNF205 ZNF22 ZNF223 ZNF227 ZNF260 ZNF280C ZNF3 ZNF316 ZNF322 ZNF358 ZNF384 ZNF385A ZNF397 ZNF410 ZNF462 ZNF503 ZNF516 ZNF521 ZNF532 ZNF557 ZNF579 ZNF580 ZNF585A ZNF606 ZNF618 ZNF623 ZNF629 ZNF638 ZNF646 ZNF653 ZNF664 ZNF668 ZNF687 ZNF689 ZNF703 ZNF711 ZNF768 ZNF780A ZNF780B ZNF821 ZNHIT1 ZNRF1 ZSCAN12 ZSCAN2 ZSCAN20 ZSCAN29 ZSCAN9 ZSWIM4 ZSWIM6

Column: 44318_2025_409_MOESM3_ESM.xlsx-regulonTargets-TEAD4
Genes (35): ACOT11 ALKBH8 ARHGEF10 B3GNT5 BHLHE40 CAMK1 CDH10 DUSP7 E2F1 EPB41L4B EPHB1 IKZF4 MAFK MBOAT1 MYCN NALF1 NAV2 NFKB1 NXPH2 ODAM PHACTR2 PPRC1 RALGPS1 RAP1GAP2 RASIP1 RBM47 SH3BP2 SLC38A5 SLC7A5 SLC7A7 SP6 TEAD4 TRNP1 ZC3H12C ZNF132

Column: 44318_2025_409_MOESM3_ESM.xlsx-regulonTargets-TFAP4
Genes (32): ADAMTS5 BOLA1 CHRNG CIART FGF22 GPR132 GRIP2 HOPX HRK IP6K3 IRF4 JAK3 LMTK3 MARCHF1 MBLAC2 MSLN MYO3B MZF1 NMNAT3 PCDH15 PRKG2 RASL11A SCG2 SLC10A6 SLC12A8 SP6 TFAP4 TMEM59L TNNC2 TPPP ZBTB7C ZFYVE28

Column: 44318_2025_409_MOESM3_ESM.xlsx-regulonTargets-TFCP2L1
Genes (30): ACTG2 ANGPTL4 CA4 CD38 CFAP95 CPXM2 CREB3L3 DGKK ELF5 FA2H GABRA3 GFRA1 GPR160 IGF1 KCNH6 MARCHF1 NFE2L3 NRK PDPN PLA2G7 PLBD1 SCUBE2 SERPINA3 SLC4A8 SLC7A8 SMARCA2 SOWAHA TMPRSS11E TRPC5 ZC3H12A

Column: 44318_2025_409_MOESM3_ESM.xlsx-regulonTargets-TFDP1
Genes (2051): A4GALT AADAT AAMP AAR2 AATF ABCB10 ABCB9 ABCC4 ABCD3 ABCE1 ABCF1 ABCF2 ABHD11 ABHD17C ABHD3 ABHD5 ABLIM1 ACAA2 ACACA ACD ACOT7 ACSF3 ACSS3 ACTL6A ACTR3B ACYP1 ADAM23 ADAT1 ADCY3 ADCY9 ADIPOR1 ADIPOR2 ADK ADO ADORA1 ADPRM ADPRS ADSL ADSS2 AEN AFG2A AFG2B AGAP3 AGO2 AGO3 AGPAT5 AGPS AHCTF1 AHCY AHSA1 AIDA AIMP2 AIRIM AK6 AKAP1 AKAP4 AKAP8 AKT2 ALDH1A2 ALDH1B1 ALDH3A2 ALG13 ALG5 ALG8 ALKBH5 ALKBH8 ALX4 ALYREF AMD1 AMDHD2 AMER1 ANAPC1 ANAPC7 ANKEF1 ANKRD28 ANKRD44 ANKRD54 ANP32B ANP32E ANXA2R AP1AR AP3M2 AP4E1 APEX2 APIP APOO APPL1 APTX AREL1 ARF3 ARF6 ARFIP2 ARG2 ARHGAP11A ARHGAP32 ARHGDIA ARHGEF10 ARHGEF11 ARHGEF19 ARHGEF26 ARHGEF6 ARID1A ARID5A ARIH2 ARK2N ARL13B ARL16 ARL5A ARL6IP4 ARL6IP6 ARL8B ARMC6 ARMCX5 ARPC1A ARPC5L ARPP19 ARRB2 ASB1 ASB13 ASB6 ASCC3 ASF1B ASNSD1 ASPHD2 ASXL2 ATAD2 ATAD3A ATAD3B ATAD5 ATG101 ATG16L1 ATG3 ATG5 ATIC ATP13A3 ATP6V0A2 ATP6V0B ATP6V1A ATP6V1D ATPAF2 ATR ATRIP ATXN2L AUNIP AUP1 AURKAIP1 AURKC AZIN1 B3GALNT2 B3GNT5 B4GALNT3 B4GALT2 B4GALT6 BAAT BAG4 BAP1 BAZ1A BAZ1B BCAS2 BCCIP BCL7A BCL7B BCS1L BDH1 BDP1 BEND3 BIRC6 BLM BLMH BLOC1S2 BLOC1S4 BMAL2 BMS1 BOLA3 BOP1 BRAP BRCA1 BRCA2 BRD2 BRD9 BRI3BP BRMS1L BRPF1 BTAF1 BTBD1 BTF3 BTG3 BYSL BZW1 C11orf24 C12orf75 C18orf21 C19orf47 C19orf73 C1QBP C1orf122 C1orf216 C22orf42 C2CD2 C2CD4A C3orf38 C5orf34 C8orf33 C9orf40 CAD CALM1 CALML4 CALN1 CAMK4 CAMSAP2 CAND1 CANX CAPRIN1 CARMIL2 CARNMT1 CARS2 CASP2 CASP8AP2 CBFB CBR1 CBX3 CCDC117 CCDC12 CCDC124 CCDC137 CCDC182 CCDC47 CCDC51 CCDC6 CCDC71 CCDC85B CCDC9 CCDC93 CCNE1 CCNE2 CCNJ CCNT1 CCNY CCP110 CCT2 CCT3 CCT4 CCT8 CD1D CD2AP CD320 CD48 CD6 CDC123 CDC25A CDC37 CDC45 CDC5L CDC6 CDC7 CDCA4 CDCA5 CDCA7 CDCA7L CDH20 CDK11B CDK2 CDK2AP1 CDK2AP2 CDK4 CDK9 CDT1 CDV3 CEBPG CELF1 CELSR3 CENPH CENPK CENPL CENPM CENPP CENPU CENPV CEP135 CEP15 CEP295 CEP55 CEP72 CEP85 CFAP20 CHAC2 CHAF1A CHAF1B CHAMP1 CHCHD1 CHCHD2 CHCHD3 CHCHD4 CHD1 CHEK1 CHEK2 CHERP CHID1 CHL1 CHML CHMP1A CHMP5 CHORDC1 CHRAC1 CHRNA5 CHST10 CHST6 CHTF18 CHUK CISD1 CISD2 CLK2 CLN6 CLPTM1L CLSPN CLUH CMC2 CMPK1 CMSS1 CMTM4 CNBP CNIH2 CNOT10 CNOT9 CNP CNST CNTFR COA4 COA6 COMTD1 COPRS COPS3 COPS7A COPS7B COQ3 CORO1A COX10 COX14 COX17 CPSF2 CPSF4 CPSF7 CRCP CREBZF CRK CRLF1 CRLF3 CRY1 CSDE1 CSE1L CSK CSNK1G2 CSNK2B CSTF2 CSTF2T CSTF3 CTDSPL2 CTNNAL1 CTNNBL1 CTPS1 CTSC CTU2 CUL1 CUTC CYB5A CYB5B CYCS CYRIB DAXX DAZAP1 DBR1 DCAF13 DCAF16 DCAF17 DCBLD2 DCK DCLRE1A DCLRE1B DCTPP1 DCUN1D2 DCUN1D5 DDAH1 DDI2 DDIAS DDT DDX18 DDX21 DDX23 DDX24 DDX39B DDX42 DDX46 DDX49 DDX54 DDX55 DDX56 DEK DENND2C DENND4B DENND5A DENR DESI1 DGCR2 DGCR8 DGKD DGKE DGUOK DHCR24 DHFR DHODH DHRS13 DHRS2 DHRS7B DHX15 DHX30 DHX33 DHX57 DHX9 DIAPH3 DICER1 DIMT1 DIS3L DKC1 DLAT DLL3 DLST DMC1 DNA2 DNAJA1 DNAJA2 DNAJA3 DNAJA4 DNAJB1 DNAJB11 DNAJC10 DNAJC11 DNAJC14 DNAJC2 DNAJC21 DNAJC8 DNAJC9 DNM1L DNMT1 DNMT3B DOCK2 DOHH DOLK DONSON DPH2 DPM2 DPP9 DPY30 DR1 DRAXIN DROSHA DSCC1 DSN1 DTD2 DTL DTYMK DUS3L DUSP12 DUT DVL1 DVL2 DYNC2I2 E2F1 E2F3 E2F4 E2F6 E2F7 E2F8 EARS2 EDAR EDRF1 EEA1 EED EEF1AKMT1 EEF1B2 EEF1E1 EEF2K EEF2KMT EFL1 EFNA2 EFTUD2 EI24 EID3 EIF1AD EIF1AX EIF2AK1 EIF2B1 EIF2B3 EIF2B4 EIF2S1 EIF2S2 EIF2S3 EIF3A EIF3B EIF3H EIF3I EIF3J EIF3M EIF4A3 EIF4E EIF4EBP1 EIF4EBP2 EIF4G1 EIF4H EIF5 EIF5B ELAVL1 ELK3 ELOF1 ELOVL2 ELOVL5 ELOVL6 ELP6 EMB EMC6 EMC8 EMG1 EMILIN3 ENOPH1 ENOSF1 ENY2 EPB41L4B EPHA1 EPN2 ERCC3 ERCC6L ERGIC1 ERH ERI1 ERLIN1 ERO1A ERVMER34-1 ESCO2 ESF1 ESYT1 ETF1 ETS1 ETV4 EXO1 EXOSC2 EXOSC4 EXOSC5 EXOSC6 EXOSC8 EXOSC9 EZH2 F11 FAAP20 FADS1 FAF1 FAM111B FAM135A FAM149A FAM168B FAM169A FAM20B FAM216A FAM217B FAM24B FAM53B FAM53C FAM91A1 FANCA FANCB FANCD2 FANCE FANCI FANCL FARSA FARSB FASTKD4 FAXC FBRSL1 FBXO22 FBXO31 FBXO41 FBXO5 FCF1 FDX1 FEM1A FEN1 FEZF2 FGF12 FGF2 FH FHIP1A FHL1 FIBCD1 FIGNL1 FIP1L1 FIRRM FKBP5 FLAD1 FLVCR1 FOXC1 FOXM1 FOXN2 FOXRED1 FOXRED2 FSD1 FTSJ1 FTSJ3 FUBP3 FUNDC2 FUS FUT9 FXN FZD3 G3BP2 GABRA5 GABRB2 GAL GALE GALNT13 GAPVD1 GAR1 GART GATAD2A GCAT GCC1 GCN1 GDI2 GEMIN2 GEMIN4 GEMIN5 GEN1 GGA2 GGCT GIGYF1 GIGYF2 GINS1 GINS2 GINS3 GINS4 GIT1 GJC1 GLB1L2 GLO1 GLRX GLRX5 GLTP GLYR1 GMEB1 GMNN GMPS GNA11 GNAL GNB5 GNG10 GNG8 GNL2 GNL3 GNL3L GNPNAT1 GORASP2 GOSR2 GOT2 GPAA1 GPANK1 GPATCH2 GPATCH4 GPATCH8 GPD2 GPHN GPHRB GPM6B GPN3 GPR137 GPR180 GPR3 GPR63 GPRIN1 GPS1 GPT2 GRK2 GRPEL1 GRWD1 GSK3A GSPT1 GSR GSTCD GTF2E2 GTF2H1 GTF2H3 GTF2IRD1 GTF3A GTF3C4 GTF3C6 GTPBP4 GUCD1 GZF1 H1-2 H1-3 H1-4 H1-5 H2AC15 H2AC8 H2AX H2AZ1 H2BC15 H2BC26 H2BC9 H3C8 H4C11 H4C3 HACL1 HAGHL HARS1 HAT1 HAUS1 HAUS2 HAUS3 HAUS6 HAUS8 HCCS HCN3 HCST HDAC2 HDDC2 HEATR1 HEATR3 HELLS HGS HIGD1A HILPDA HINT1 HIPK1 HIRA HIRIP3 HLTF HMBS HMGA1 HMGN1 HMGN5 HMGXB4 HMOX2 HNRNPA2B1 HNRNPD HNRNPDL HNRNPF HNRNPH3 HNRNPL HNRNPR HNRNPU HNRNPUL1 HOMER1 HOXD10 HOXD12 HOXD9 HPF1 HPRT1 HRAS HROB HS6ST3 HSF1 HSP90AA1 HSP90AB1 HSPA4 HSPA8 HSPA9 HSPBAP1 HSPD1 HSPE1 HSPH1 HTR7 HUS1 HYI IARS1 IARS2 IBA57 ICE2 ICMT IDH3A IER3 IER5 IFRD1 IFRD2 IFT25 IFT54 IL13RA1 ILF3 ILKAP IMP3 IMPA2 IMPDH2 INO80 INO80C INO80E INPP5F INTS1 INTS5 INTS7 IPMK IPO11 IPO13 IPO4 IPO5 IPO9 IPPK IQCB1 IQSEC1 IRAK1 IRX4 ISCA2 ISG20L2 ISOC1 ITPK1 ITPRIP ITPRIPL1 IVNS1ABP JOSD1 JPH1 JTB KANK2 KARS1 KAT2A KATNB1 KAZN KBTBD6 KCND3 KCTD2 KCTD6 KDELR2 KDM1A KEAP1 KHSRP KIAA0930 KIAA1549L KIAA2013 KICS2 KIF11 KIF15 KIF20B KIF7 KLHDC4 KLHL23 KLHL26 KLHL42 KLHL7 KLLN KLRG2 KNOP1 KNTC1 KPNA3 KPNB1 KRR1 KRTCAP3 KTI12 L1TD1 L2HGDH L3MBTL2 LACTB2 LAD1 LAGE3 LAP3 LAPTM4B LARP1B LARP4 LAS1L LCLAT1 LDB2 LDHB LEFTY2 LGI1 LIG1 LIMD1 LIMD2 LIMK1 LIMK2 LIN52 LIN7C LITAF LMNB1 LMNB2 LONP1 LPAR3 LPCAT1 LRFN4 LRFN5 LRP2BP LRP8 LRR1 LRRC14 LRRC2 LRRC45 LRRC58 LRRC59 LRRC61 LRRC8B LRRK1 LRWD1 LSG1 LSM10 LSM12 LSM2 LSM4 LSM6 LSM7 LSR LTAP1 LTN1 LTV1 LUC7L LUC7L2 LYAR LYRM2 LYSET M6PR MACIR MAD2L1 MAD2L2 MAEA MAK16 MANF MAP2K1 MAP2K3 MAP2K4 MAP7 MAPK1IP1L MAPK9 MAPKAPK3 MARK1 MARK2 MARS2 MASTL MAT2A MBD2 MBD3 MBD4 MBOAT7 MCAM MCAT MCM10 MCM2 MCM3 MCM3AP MCM4 MCM5 MCM6 MCM7 MCM8 MCM9 MCMBP MCTS1 MDH1 MDN1 MEA1 MED30 MED4 MELK MEPCE METAP1D METTL1 METTL21A METTL25B METTL5 METTL8 MFAP1 MFHAS1 MFN2 MFSD2A MGA MGME1 MGST1 MIER2 MIMS1 MIS12 MIS18A MIXL1 MLEC MLH1 MLH3 MLPH MLXIP MMS22L MND1 MOB1A MOCOS MORF4L1 MOSPD2 MPC1 MPDU1 MPHOSPH10 MPHOSPH6 MREG MRI1 MRM1 MSANTD3 MSH2 MSH6 MSI1 MTA2 MTAP MTCH1 MTCP1 MTERF3 MTFP1 MTFR1 MTG2 MTHFD1 MTMR4 MTNAP1 MTPAP MTRR MTX2 MUS81 MYB MYBBP1A MYBL2 MYCBP MYNN MYO19 N4BP1 NAA10 NAA15 NAA20 NAA35 NAA50 NAB1 NACC1 NADK NAE1 NANP NAP1L4 NARS1 NARS2 NBN NCAPD3 NCAPG NCAPG2 NCAPH NCAPH2 NCBP1 NCDN NCK2 NCKIPSD NCLN NCOR2 NCR3LG1 NCS1 NDC1 NDOR1 NDUFA12 NDUFAF2 NDUFAF4 NDUFAF5 NDUFAF6 NDUFB10 NDUFB6 NDUFB8 NDUFS1 NDUFS3 NECAP1 NEFM NEK4 NELFB NEMP1 NET1 NETO2 NF2 NFATC2IP NFKBIB NFKBID NFKBIE NFS1 NFX1 NFYA NIFK NIP7 NIPA1 NIPA2 NKRF NKX2-3 NLN NME1 NME2 NMRAL1 NMT1 NOAZFP NOC2L NOC3L NODAL NOL11 NOL12 NOL6 NOL7 NOL8 NOLC1 NOM1 NOP10 NOP14 NOP16 NOP2 NOP56 NOP58 NPAT NPRL2 NQO2 NR2C2AP NRF1 NSD1 NSMCE4A NSUN5 NT5C3A NT5C3B NT5DC2 NT5DC3 NTMT1 NTS NUBP2 NUCLEOLIN NUDC NUDCD1 NUDT11 NUDT15 NUDT21 NUDT5 NUDT8 NUDT9 NUP107 NUP153 NUP155 NUP188 NUP205 NUP214 NUP37 NUP43 NUP58 NUP62 NUP93 NUS1 NXT1 NXT2 OAZ1 ODAD2 OGDHL ONECUT2 OPA1 OPA3 ORAI2 ORC1 ORC3 ORC6 ORMDL1 OSBPL11 OTULIN OXNAD1 PA2G4 PABPC4 PACRGL PACSIN2 PAGR1 PAICS PAK1IP1 PALB2 PALD1 PAM16 PANK1 PANK2 PANX1 PAQR4 PARD3 PARN PARP1 PARPBP PASK PATL1 PAWR PAXBP1 PAXIP1 PC PCBP1 PCGF6 PCNA PCNT PCOLCE2 PCSK2 PCYT2 PDCD11 PDCD2L PDCD5 PDCD6IP PDCL PDCL3 PDP2 PDRG1 PDS5A PDS5B PDSS1 PDXK PDXP PDZD4 PDZD8 PELP1 PES1 PET117 PEX26 PFAS PFDN1 PFDN4 PFDN6 PGAM1 PGAM5 PGC PGK1 PGM2 PGP PGRMC1 PHB1 PHB2 PHF10 PHF11 PHF13 PHF21B PHF5A PHKA1 PHKG2 PHRF1 PIAS2 PID1 PIGO PIGW PIM1 PISD PITHD1 PITPNB PITX1 PKIB PKLR PKMYT1 PKP1 PKP4 PLA2G3 PLBD1 PLEKHF1 PLS1 PMM2 PMP22 PMPCA PMS1 PNN PNO1 PNP POLA1 POLA2 POLD1 POLD2 POLD3 POLDIP2 POLE POLE2 POLQ POLR1A POLR1C POLR1G POLR2C POLR2F POLR2H POLR2I POLR2K POLR3C POLR3E POLR3G POLR3H POLR3K POLRMT POM121 POM121C POMP POMT2 POP4 POP5 POP7 PPA1 PPAN PPAT PPIA PPIF PPIG PPIH PPIL1 PPM1D PPM1G PPP1R14B PPP1R15B PPP1R35 PPP2R2D PPP3CB PPP4R2 PPP4R3A PPP6R1 PPRC1 PPTC7 PRADC1 PRDX3 PRDX4 PREB PRELID3B PRIM1 PRIM2 PRKD3 PRKX PRMT5 PRMT6 PROSER2 PRPF19 PRPF3 PRPF38A PRPF38B PRPF4 PRPF40A PRPF8 PRPS1 PRPS2 PRR12 PRR35 PRRC2C PSMA3 PSMA5 PSMC3IP PSMC6 PSMG1 PSMG3 PSMG4 PTCD1 PTCHD1 PTPN11 PTRH2 PTS PUDP PUF60 PUM2 PUM3 PURA PUS3 PUS7 PUS7L PUSL1 PXMP2 PYCR2 PYURF QPCT QPCTL QSOX2 QTRT2 RAB10 RAB18 RAB21 RAB27A RAB35 RAB39A RAB3A RAB7A RAB9A RABEP1 RABEPK RAD1 RAD18 RAD23A RAD23B RAD51 RAD51AP1 RAD51C RAD51D RAD54B RAD54L RAD9A RAE1 RAI14 RANBP3 RAP1A RAPGEF1 RASA2 RASGEF1A RASGRF2 RASSF3 RAVER2 RB1CC1 RBAK RBBP5 RBBP7 RBBP8 RBL1 RBM14 RBM15 RBM17 RBM18 RBM19 RBM25 RBM39 RCC1 RCC2 RCL1 RDH13 RECQL RECQL4 RELL1 RELL2 RELT REV1 RFC1 RFC2 RFC3 RFC4 RFC5 RFESD RFK RFWD3 RFXAP RHBDD3 RHBDL3 RHEB RHOBTB2 RHOT2 RIDA RIF1 RILPL2 RINL RINT1 RIOK1 RIOK2 RITA1 RLIG1 RMDN3 RMI1 RMI2 RMND1 RNASEH1 RNASEH2A RNASEH2B RNF121 RNF138 RNF151 RNF168 RNF19B RNF25 RNF38 RNF40 RNF8 RNGTT RNPS1 ROCK2 RPA1 RPA2 RPAP3 RPE RPF1 RPF2 RPH3A RPP14 RPP21 RPP30 RPRD1A RPRD1B RPUSD1 RRM1 RRM2 RRP1 RRP15 RRP1B RRP36 RRP9 RRS1 RSL1D1 RSL24D1 RSPO2 RSRC2 RUNX3 RUSC1 RUVBL1 RUVBL2 RWDD1 RWDD4 SAAL1 SAC3D1 SACM1L SACS SAE1 SAMD1 SAMD4B SAMM50 SAP30BP SART1 SART3 SASS6 SBDS SBF1 SCAMP5 SCARB1 SCFD2 SCGB1A1 SCML2 SCO1 SCO2 SDC1 SDE2 SDF2L1 SDHAF3 SDHB SEC11A SEC23B SEC23IP SECISBP2 SEH1L SENP1 SENP3 SENP5 SEPHS2 SERGEF SERP1 SESTD1 SET SETD1A SETD3 SETX SF1 SF3A1 SF3A2 SF3A3 SF3B2 SF3B3 SF3B5 SFMBT1 SFN SFXN1 SFXN5 SGTA SH2D3A SH2D4A SH3D19 SH3GL1 SHCBP1 SHMT2 SHQ1 SHROOM1 SIAH1 SIAH2 SIGLEC15 SIGMAR1 SIMC1 SIRT1 SIVA1 SKA1 SKA2 SKA3 SKIC2 SKIC8 SKP2 SLBP SLC11A1 SLC12A2 SLC16A7 SLC19A1 SLC19A2 SLC1A5 SLC1A6 SLC20A1 SLC23A2 SLC25A13 SLC25A15 SLC25A19 SLC25A26 SLC25A28 SLC25A33 SLC25A39 SLC25A40 SLC25A5 SLC26A4 SLC29A2 SLC2A8 SLC30A6 SLC31A1 SLC35E1 SLC35G2 SLC35H1 SLC38A1 SLC38A12 SLC38A5 SLC39A1 SLC39A14 SLC39A3 SLC43A3 SLC44A1 SLC4A2 SLC4A7 SLC6A15 SLC71A2 SLC7A1 SLC7A5 SLC9D1 SLF1 SLF2 SLIRP SLMAP SLX9 SMAP2 SMARCA5 SMARCAD1 SMARCC1 SMC1A SMC2 SMC3 SMC5 SMC6 SMCHD1 SMCR8 SMG1 SMG5 SMIM13 SMIM15 SMNDC1 SMPD4 SMS SMU1 SMYD2 SNAPC1 SNIP1 SNRNP25 SNRNP40 SNRPA1 SNRPB SNRPE SNRPF SNRPG SNTB2 SNU13 SNW1 SNX18 SNX25 SNX5 SNX8 SOAT1 SOCS4 SOD2 SON SOX15 SP4 SPAG9 SPATA2 SPATA33 SPC24 SPC25 SPCS3 SPDL1 SPG21 SPRED1 SPRTN SPRY4 SPTLC2 SPTSSA SQLE SRCAP SRF SRFBP1 SRM SRP54 SRP9 SRPK1 SRPRA SRRM1 SRRM2 SRRT SRSF1 SRSF10 SRSF2 SRSF3 SRSF4 SRSF7 SRSF9 SRXN1 SSNA1 SSR3 SSR4 SSRP1 SSU72 ST3GAL4 ST6GAL1 ST6GALNAC4 STAG2 STAMBP STARD5 STARD7 STAU1 STEEP1 STK11IP STOML2 STRBP STRN4 STS SUPT16H SUPV3L1 SURF6 SUV39H1 SUV39H2 SUZ12 SWAP70 SYNCRIP SYNM SZRD1 TAF10 TAF11 TAF13 TAF15 TAF1A TAF1B TAF1C TAF4B TAF5L TAF9 TANGO2 TATDN2 TBC1D14 TBC1D16 TBC1D24 TBK1 TBL3 TBP TBPL1 TBX4 TC2N TCEAL2 TCEANC2 TCERG1 TCF19 TCF3 TCF7 TCOF1 TCP1 TCP11L1 TDG TDP2 TEAD4 TELO2 TERF1 TEX101 TEX2 TEX30 TFAM TFAP4 TFDP1 TGFBRAP1 TGS1 THAP1 THAP11 THAP12 THAP4 THAP7 THOP1 THRAP3 THUMPD2 THUMPD3 TIAL1 TICAM2 TIGAR TIGD1 TIMELESS TIMM10 TIMM10B TIMM13 TIMM17A TIMM21 TIMM22 TIMM23 TIMM8A TIMM8B TIPIN TK1 TLCD1 TLK1 TMA16 TMA7 TMBIM6 TMED5 TMEM11 TMEM120B TMEM126B TMEM132D TMEM147 TMEM154 TMEM158 TMEM165 TMEM179 TMEM192 TMEM200C TMEM201 TMEM209 TMEM216 TMEM222 TMEM223 TMEM230 TMEM237 TMEM243 TMEM33 TMEM38B TMEM70 TMEM97 TMPO TMPRSS5 TMTC3 TMX1 TMX2 TNFRSF10B TNFRSF11B TNIP2 TNKS2 TNPO2 TNPO3 TOMM22 TOMM40 TOMM5 TOMM6 TOMM7 TOMM70 TONSL TOP3A TOPBP1 TOPORS TP53 TPCN2 TPD52 TPD52L2 TPP2 TPRN TRA2B TRAF2 TRAF3 TRAIP TRAP1 TRIM11 TRIM27 TRIM37 TRIM39 TRIP10 TRMT1 TRMT11 TRMT2A TRMT6 TRMT61A TRMT61B TRMU TRNT1 TRUB1 TRUB2 TSEN34 TSPAN33 TSR1 TTC1 TTF1 TTI1 TTLL5 TUBA4A TUBB TUBG1 TUBGCP4 TULP2 TUSC2 TXLNA TXLNG TXN2 TXNDC5 TXNDC9 TXNL1 TXNRD1 TXNRD3 TYMS U2AF2 U2SURP UACA UAP1 UAP1L1 UBA2 UBAC1 UBALD1 UBAP2 UBE2D2 UBE2E1 UBE2G2 UBE2I UBE2J2 UBE2K UBE2L3 UBE2M UBE2N UBE2Q1 UBE2T UBE2V1 UBE3A UBIAD1 UBN1 UBR7 UBXN8 UCHL3 UCHL5 UCK1 UCK2 UGCG UGGT1 UHMK1 UHRF1 UHRF2 UIMC1 UNC5A UNG UPF1 UQCC5 UQCRH URI1 URM1 USF3 USP1 USP10 USP14 USP31 USP36 USP37 USP39 USP42 USP45 USP48 USPL1 UTP11 UTP14A UTP18 UTP20 UTP23 UTP3 UTP4 VAT1L VAV2 VAX2 VCF1 VDAC1 VDAC2 VEGFB VMA12 VMA21 VOPP1 VPS18 VRK1 VSIG10L WAC WAPL WDCP WDHD1 WDR1 WDR12 WDR18 WDR25 WDR33 WDR4 WDR43 WDR45B WDR46 WDR5 WDR74 WDR76 WDR77 WDR82 WDR90 WRAP73 WRN WSB2 WWC3 XAB2 XPO4 XPO5 XPO7 XPOT XRCC2 XRCC3 XRCC5 XRCC6 XRN2 YARS1 YBX3 YEATS4 YRDC YTHDF1 YWHAB YWHAH ZBTB11 ZBTB14 ZBTB21 ZBTB24 ZBTB35 ZBTB47 ZBTB6 ZBTB9 ZC3H13 ZC3H14 ZC3H15 ZC3H18 ZC3HAV1 ZDHHC12 ZDHHC16 ZDHHC20 ZDHHC5 ZDHHC6 ZEB2 ZFP42 ZFP82 ZGRF1 ZIC5 ZMYND19 ZNF140 ZNF142 ZNF143 ZNF180 ZNF195 ZNF215 ZNF275 ZNF280B ZNF304 ZNF326 ZNF331 ZNF35 ZNF384 ZNF398 ZNF431 ZNF461 ZNF473 ZNF483 ZNF511 ZNF530 ZNF544 ZNF576 ZNF580 ZNF584 ZNF587B ZNF592 ZNF593 ZNF597 ZNF598 ZNF639 ZNF672 ZNF675 ZNF684 ZNF689 ZNF696 ZNF79 ZNF808 ZNF829 ZPR1 ZRANB2 ZW10 ZWILCH ZWINT

Column: 44318_2025_409_MOESM3_ESM.xlsx-regulonTargets-THRB
Genes (219): ABCC2 ACSL5 ACTN3 ADCY2 AFTPH AIM2 AK4 AKR1B10 AKR1C2 AMPD3 APOA1 APOA2 APOB APOC3 APOM ARFGEF3 ASPDH ATP2A1 BCL6 BMP6 C2orf72 C8A C8orf34 CA4 CA5A CAMK2N1 CAPN6 CCDC181 CCR1 CCSER1 CD302 CD81 CDH17 CES1 CHDH CHRDL1 CIDEB CLDN19 COBL COL19A1 CPN1 CPN2 CREB3L3 CTSH CUBN CYP26C1 CYP2C8 CYP2U1 CYP4X1 DHRS9 DIO1 DLK1 DOCK5 DPEP1 DUSP9 EDN1 ERBB3 ERICH4 F10 F2 F2RL1 F7 FABP1 FAM167B FAM20C FES FGA FGB FGFR4 FGG FRK FTCD GABRP GALNT6 GFRA3 GIPC2 GJB1 GLYCTK GOLGA7B GPC3 GPRIN2 GSTA1 GSTA2 HAL HGD HMOX1 HNF4A HOGA1 HPD HPN HSD17B2 HSPA12A IGFBP6 IGFBP7 IGSF1 IHH IL6R JADE2 JPH3 KANK4 KCNH6 KCNJ2 KCNK10 KIF12 KLB KYNU LCAT LEMD3 LGALS2 LGALS3 LGR6 LRIG3 LRRC19 LRRC7 LY75 MAMSTR MAP2 MARCHF1 MAT1A MDM2 MMP1 MPC2 MS4A10 MSR1 MTTP MUC6 MYH14 NEDD9 NHERF4 NPC1L1 NR2E3 NRK NUGGC OSBP PABIR1 PAPPA2 PAQR9 PCDH20 PCDHB7 PCDHGC5 PGCKA1 PHEX PIEZO2 PIK3C2G PIK3CD PLA2G12B PLA2G7 PLEKHG6 PODXL2 PRAP1 PRODH2 PRRG2 PRSS1 PXDNL RBP2 RIMS1 RNF128 RSPH1 S100A14 SAMD10 SAR1B SCN7A SERPINA11 SERPINA7 SERPINC1 SERPINF2 SEZ6L SH2B2 SIAE SLC13A5 SLC22A3 SLC23A1 SLC23A3 SLC26A1 SLC30A10 SLC38A3 SLC38A4 SLC39A5 SLC44A4 SLC51B SLC52A3 SLCO2B1 SLCO4C1 SMIM24 SMLR1 SOAT2 SOX3 SP8 SRCIN1 STEAP1 TAC4 TFAP2B TGFBI THRB TM4SF4 TMEM125 TMEM184A TMPRSS6 TNFSF12 TP63 TPPP3 TRHDE TRIM4 TRPC5 TRPV1 TSKU TTC22 UBE2QL1 UGT3A1 UNC93A VIL1 VIPR1 VSNL1 VWA5B2 WNT6 XKR7 ZMAT1 ZNF385D ZNF780B

Column: 44318_2025_409_MOESM3_ESM.xlsx-regulonTargets-TLX1
Genes (39): ALDH1A2 BMPR1B CAPN6 CDC42EP3 CHRDL1 CNR1 CXCL12 EBF3 FAM107A FRMPD3 GFRA1 HMX2 HMX3 HNMT HOXB1 IRS4 KAZALD1 KCNMA1 MAFB MECOM MEGF9 PCDHGC3 PCP4L1 PDGFA PRCD RAPGEF4 SLITRK1 SRCIN1 STRA6 SULF1 TBX1 TCERG1L TCF21 TGFBI TLX1 TMPRSS4 UGT2A2 VGLL2 XKR7

Column: 44318_2025_409_MOESM3_ESM.xlsx-regulonTargets-TP53
Genes (208): ADNP AGO1 AGO3 ALKBH1 ANKRD44 APBA2 APBB2 AQR ARHGAP15 ARHGEF7 ARL5B ARRB2 ATP13A1 BCL6 BDH1 BIN3 BLACAT1 BMI1 BMPR1B BRCA1 BRD3 C12orf57 CAMK1 CAPN5 CD2BP2 CD69 CHD7 CHST3 CHURC1 CITED1 COG8 CPEB1 CPSF3 CPSF7 CSTF3 CYSLTR1 DAPK1 DBR1 DCHS2 DCUN1D4 DHX34 DHX38 DOCK6 DPM2 DPY19L3 EARS2 EDRF1 EIF3H EIF4A1 EPB41 EPHB4 EYA3 FAM171A2 FAM53B FBRSL1 FERMT3 FGD5 FNBP1L FOXN3 FRA10AC1 GDI2 GGNBP2 GINS2 GIT1 GLIS1 GNAI2 GNL1 GON4L GPRIN3 HARS2 HCST HMG20A HMX3 HNRNPF HTR2C IGSF9B IKBKE IL1R1 IMMP2L INPP5B JOSD2 KANSL1 KAT7 KBTBD4 KCNJ5 L3MBTL3 LEMD3 LIN9 LRRC37B LRRC55 LRRC8D LST1 MAP3K11 MCAM MCM3 MCM7 METTL25B METTL2A MGA MLLT6 MSANTD2 MTF2 MUTYH MYRIP NAB2 NEDD1 NEDD4 NELFE NFKBIL1 NFYA NPHP4 NSUN6 NXT2 OSBPL1A PARP16 PARS2 PDE2A PDGFB PDYN PHC2 PHRF1 PIK3R3 PISD PLEKHG2 PLEKHH1 PLEKHO2 PRR14L PRR3 PRR7 PTK2 PTPRG PUS3 QSER1 RACK1 RAD50 RAE1 RALA RASAL2 RBBP8NL RFC4 RHOBTB1 RIN3 RNF20 S1PR2 SART1 SEMA6C SH3BP2 SHC1 SKIC2 SLC35H1 SLC48A1 SLCO4A1 SLU7 SMC5 SMG7 SNRNP200 SPG21 SSBP1 ST6GALNAC6 STING1 STK38L STK4 STOX2 SYMPK SYNRG TAF11 TAF12 TAOK2 TBC1D15 TBC1D16 TCF3 TEAD2 TES THOC5 TMEM109 TMEM209 TMEM68 TMTC2 TNFSF13 TP53 TRMT112 TSPAN14 UFC1 ULK3 ULK4 UNC119 USP37 USP54 VGLL4 VPS52 WDR25 WFS1 XRN2 YIPF2 ZBTB14 ZC3H13 ZNF221 ZNF227 ZNF280C ZNF384 ZNF462 ZNF558 ZNF562 ZNF678 ZNF70 ZNF821 ZRANB2 ZSWIM6

Column: 44318_2025_409_MOESM3_ESM.xlsx-regulonTargets-TP63
Genes (21): ADGRF1 BEND5 BMPR1B CAPN6 DPP6 EDN1 EPPK1 GALNT14 IRF6 KCNJ15 KCNJ2 NKX2-3 OTX2 PAQR9 PAX9 RAB40B SLC4A10 SLC6A4 SYTL1 THRB TP63

Column: 44318_2025_409_MOESM3_ESM.xlsx-regulonTargets-UNCX
Genes (34): AMPH ARK2C ARRDC2 C1QL1 C6orf141 CACNA2D3 CDH18 DPYSL4 FCHO1 GABRQ GALNT15 GBX1 GRAMD1C LMX1B LUZP2 MOXD1 NAALAD2 NCALD NEFM NXPH4 PLPP3 POU6F2 PUS10 RMDN2 SAMD3 SEMA4F SLC26A7 SLC8A2 SPATA9 TBR1 TGFA TNFRSF11B TRIM66 UNCX

Column: 44318_2025_409_MOESM3_ESM.xlsx-regulonTargets-USF2
Genes (229): ABHD14B ACTR8 AGPAT1 AKAP10 ALDH5A1 ANKRD12 ANKRD46 ANKRD54 ANKS3 ARHGAP42 ARMCX4 ARMCX6 ASB3 ASTE1 ATXN3 ATXN7L1 BCL2L2 BIRC2 BOC BRAP C14orf93 C2orf76 CA3 CABIN1 CACNA1I CAMK2N2 CAMTA1 CCDC106 CCDC174 CCDC61 CCNDBP1 CCNL1 CDKL3 CDYL CLASP1 CLCN6 CLGN CLOCK CNPPD1 CNRIP1 COA5 CRAMP1 CRNKL1 CUEDC1 CYP7A1 DCAF10 DCDC2 DEDD2 DENND4B DHX32 DNPEP DPYSL4 DYRK1A EEF1AKMT1 ELF2 EPB41L3 ETFA FAM204A FAM229B FBXL15 FBXO36 FDXR FER FNDC7 FNIP1 GALK2 GAS2 GATAD2B GATB GPATCH1 GRAMD4 GRIK5 H1-0 H1-1 HDAC5 HELZ HERC1 HERC2 HES7 HOXA1 IFT70A IFT81 IL12A IRF2 ITFG2 KANSL1 KLC3 KLHDC10 KREMEN1 LENG8 LIN37 LIN7A LIPT1 LMX1A LRRC9 LYRM2 LZTFL1 MAML1 MAP1LC3B MAU2 MBTD1 MCF2L METTL16 MFN1 MGAT5B MLH3 MPI MPP3 MPP7 MTPN MTRF1 MYL6B NCOR1 NECTIN4 NFKBIL1 NMNAT1 OTUD7B OVOL1 PARP6 PARS2 PCCA PCDHGA1 PCYT1A PDIK1L PDK3 PHF1 PIGP PIK3C3 PIP4K2B PITRM1 PKN1 POMGNT1 PPP1R10 PPP2R5B PRKAR1A PRPSAP2 PTBP2 PTEN PTGES3 QTGAL RAB4A RANBP9 RAPGEF6 RBM12B RFXAP RHOF RIOK3 RNF13 RPRD2 RRM2B RUBCN S100A2 S100PBP SCRN3 SERTAD3 SH2B1 SIN3B SKIC2 SKOR1 SLC25A46 SLC30A10 SMURF2 SNAPC3 SNN SPI1 SPPL3 STAG1 STAT5B STING1 STK3 STOX2 STRN SUPT7L TAF12 TBC1D24 TBKBP1 TCEANC2 TEFM TESK1 TEX2 TFPT THAP3 THEM4 TMEM161B TMEM179 TMEM69 TOX TRABD2A TRPV1 TSC1 TSEN2 TSEN34 TSTD1 TYW1 UBL7 UBQLN2 UGP2 USF2 USP30 VARS2 VAV2 VPS4B WDR59 XRRA1 ZBTB22 ZBTB3 ZFAT ZFC3H1 ZFP69B ZFP92 ZFYVE26 ZFYVE9 ZMYM2 ZNF160 ZNF23 ZNF285 ZNF3 ZNF333 ZNF500 ZNF524 ZNF546 ZNF580 ZNF605 ZNF623 ZNF653 ZNF672 ZNF780B ZNF879 ZNF891
